Gene lists read by software from the paper's tables and supplementary files (Rummagene). Names were converted to human gene symbols, whatever the organism studied; row order is not kept.

Genes (361): AARSD1, ABHD5, ACTN1, ACTR6, AGMO, AHCTF1, ALDH3A2, ALG13, ALG6, ALKBH3, AMD1, AMZ2, ANKRA2, ANP32B, AP3S1, ARF4, ARFIP1, ARIH1, ARMC2, ARMC8, ATAD1, ATP2B4, ATP2C1, ATP5F1B, ATP5F1C, ATP5MJ, ATP5PO, ATP6V0E1, ATP6V1D, ATXN2, AUH, AURKA, AURKC, AZI2, BCL2L12, BCL2L2-PABPN1, BZW2, C17orf75, C1QBP, C5orf34, CAMLG, CAPN7, CCDC138, CCDC163, CCDC59, CCNA2, CCNB1, CCNG1, CCNYL1, CCT3, CDC16, CDC25C, CDC7, CDK7, CENPP, CEP120, CEP20, CHCHD2, CHD4, CHMP5, CLK1, CLPX, CMC2, CNOT6, COA8, COPS3, COX7A2, COXFA4, CPNE1, CRELD2, CTDNEP1, CTNNA1, CTNNAL1, CTSV, CYSTM1, DAP3, DCAF17, DDT, DDX1, DDX4, DDX43, DDX5, DECR2, DEPDC7, DKC1, DMTF1, DNA2, DNAJA1, DNAJC15, DNAJC8, DNAL1, DNMT1, DPH6, DPM1, DPPA3, DPPA5, DRAM2, DRG1, EEF1A1, EEF1AKMT1, EEF1B2, EIF1AX, EIF2A, EIF2S2, EIF3H, EIF3K, EIF3M, EIF5, ELOC, EMC2, EMG1, ERI1, EXOSC9, FAM177A1, FASTKD1, FIP1L1, GEMIN2, GFM1, GGNBP2, GIN1, GRSF1, GSPT1, GSTO2, GTF2B, GTF2F2, GTSF1, HBS1L, HMGXB4, HNRNPA1, HNRNPA2B1, HNRNPA3, HNRNPDL, HNRNPH3, HSD17B10, HSP90AA1, IGBP1, ILF2, ILKAP, INO80C, INTS8, IP6K2, IPO13, ITGAE, ITGB3BP, JPT1, KDELR2, KIF20A, KIF20B, KLHDC2, KLHL20, KPNA7, KPTN, KRR1, LCMT1, LIN9, LRRFIP2, LSM2, MAEL, MAJIN, MAP4K5, MAPK6, MASTL, MBIP, MCM6, MMS19, MORF4L1, MPC2, MRPL13, MRPL15, MRPL3, MRPL35, MRPS15, MRPS23, MSH6, MYCBP, NACA, NAE1, NAP1L1, NARS2, NDFIP2, NDUFB6, NDUFB8, NDUFC1, NFU1, NHP2, NIF3L1, NIPA2, NOA1, NPL, NPM1, NR2C1, NSA2, NUBP2, NUP153, NUP54, NUSAP1, OARD1, ODR4, OR51B5, ORC4, PABPC1, PABPC4, PAN2, PAPOLA, PCBP2, PCGF1, PCNA, PCNP, PDCD10, PDCL3, PDHB, PEX3, PFDN5, PHACTR4, PHF14, PHTF1, PHTF2, PIGF, PLEKHA5, PLEKHM3, POC1B, POLB, POLR2F, POLR2K, POMZP3, PPHLN1, PPIA, PPP2CA, PPP2R1B, PPP2R3C, PPP6C, PRDM4, PRMT9, PRPF40A, PRR14, PRRC2B, PSMA4, PSMA5, PSMA6, PSMB7, PSMD6, PSMD9, PTGES3, PTPN22, PTTG1, RAB11A, RAB5IF, RAB8B, RABGGTB, RAD1, RAD51C, RAE1, RAN, RAP1B, RBM39, RBM8A, RBX1, REXO2, RFC4, RHEB, RHOA, RMDN1, RNF10, RNF114, RNF138, RNF17, RNF34, RPAP3, RPL11, RPL13, RPL14, RPL18, RPL19, RPL24, RPL26, RPL34, RPL35A, RPL4, RPL41, RPL5, RPLP0, RPLP1, RPN2, RPP30, RPS10-NUDT3, RPS12, RPS2, RPS3, RPS4X, RPSA, RPUSD3, RSF1, RSPH9, RTKN2, RTN4, RUMY4, SAAL1, SAMHD1, SDHB, SEC11A, SELENOH, SEPHS1, SF3B6, SIVA1, SKA3, SKP2, SLBP, SLC35B1, SMC3, SNX14, SNX2, SNX3, SNX5, SPAG16, SPCS1, SPPL2A, SPPL3, SRP19, SSB, SSX2IP, TALDO1, TAX1BP1, TBC1D31, TBCA, TBCD, TBCE, TBPL1, TCP1, TECR, TIMM23, TIMMDC1, TIPIN, TM2D1, TMEM126A, TMEM50A, TMEM59, TOR2A, TOX2, TPTE, TUSC3, UBA3, UBA52, UBE2B, UBE2C, UBE2G1, UBE2K, UBE2N, UBE2R2, UBE3A, USP39, VPS29, VRK1, VTA1, WDR47, XRCC6, YAP1, YARS2, ZFAND2A, ZFP69B, ZNF138, ZNF384
Column: ADVS-11-2308496-s002.xls-mfuzz1-geneSymbol

Genes (146): ADD3, AFTPH, AK2, AKR1A1, ALG5, AP2M1, APRT, ARHGEF28, ATP13A3, ATP5ME, ATP5MK, BANP, BBIP1, BCL2L13, BIRC5, BLOC1S6, BNIP2, C21orf91, C2orf76, C6orf52, CALML4, CALU, CCDC148, CCNL1, CCT6A, CDH17, CDIPT, CDK1, CENPA, CHTOP, CLPP, CSPP1, DCTN2, DIS3, DMKN, DNAH17, DNAJC15, DNAL1, DPP8, DPRX, DYNC1LI1, EIF3I, FAM91A1, FNBP4, GGNBP2, GNL3, GUK1, HACD3, HADHB, HAUS2, HDDC2, HSPA9, IFT80, ITPRID2, JARID2, JKAMP, KBTBD3, KIAA1191, LGMN, LMNB1, LMO3, LRIG2, MAGT1, MBD1, MDM4, MED12L, MED4, MEMO1, METAP1, MLEC, MLF1, MLLT10, MMADHC, MOK, MRPL52, MTERF4, MTMR14, MYH10, MYO6, NCOA6, NOP16, NPM1, NQO2, NUDT7, NUFIP1, ODF2, PAPOLA, PARP2, PATL2, PDCD6, PICALM, POLB, PPP2R3C, PRKCI, PRSS53, PSMG4, RAD51C, RHEBL1, RNASEK, RPL17, RWDD4, SAMD8, SCNM1, SENP6, SETDB2, SFXN1, SGK1, SLC25A26, SLC35A5, SLC3A2, SMU1, SNAPC5, SRA1, SRSF10, SS18, STPG1, SUPT20H, TATDN1, TIA1, TMEM167B, TMEM237, TMX2, TRAPPC4, TRAPPC6B, TRAPPC8, TRIM33, TRMT2A, TRNAU1AP, TTI2, UBE2A, UHMK1, UPF3A, USP34, UTP11, UTP23, VPS13B, VPS36, WDR43, WDR47, WSB1, XPO1, YIF1A, YY1, ZFAND3, ZNF283, ZRANB1
Column: ADVS-11-2308496-s002.xls-mfuzz2-geneSymbol

Genes (146): ABCF3, ABT1, ACYP1, ADAM15, AKIP1, ALAD, ANKHD1, ARGFX, ATF2, ATG12, ATG13, ATG3, ATP5MJ, ATP6V1C2, ATPSCKMT, AURKB, B4GALT4, B9D2, BBX, BIK, BOD1, CBLN1, CCT6A, CENPS-CORT, CEP43, CERT1, CPNE9, CPSF4L, DDHD1, DLG1, DNMT3L, DPPA2, DRAM1, DSTN, DTYMK, EED, EIF1AY, ELL3, EXOSC1, FAM32A, FBXO38, FGFR1OP2, FNBP1, GAB1, GIP, GLS, GLUL, GRB2, H2AZ2, HAVCR1, HINT1, HNRNPA2B1, HNRNPA3, HNRNPC, IFRD1, IFT25, KDM4C, KIAA0586, KIF9, KPNA7, KPTN, LARP1B, LEF1, LGMN, LIAS, MAP4K3, MAPDA, MAPKAP1, MED15, METTL2A, MFF, MOSPD1, MRPL33, MYO19, NCAPH2, NDUFAF5, NFATC3, NFYB, NLRP4, NR1D2, OGFOD3, ORMDL1, P4HA1, PAIP1, PBDC1, PCBP2, PCGF5, PDCD6, PFDN5, PFN1, PINX1, PKM, PNO1, POLR3C, POP5, PPIP5K2, PRC1, PREPL, PSMB5, PTK2B, RAB28, RAB3IP, RANGRF, RBM39, RBP7, RHOT1, RPF2, RPGRIP1, SAMD4A, SAT2, SBDS, SCAI, SCD, SCO1, SETDB1, SKA3, SLC35F2, SLC6A8, SLTM, SNRPD2, SNX16, SORBS1, SRSF10, SSBP3, STAP2, SUPT4H1, TCEAL9, TIMM50, TMEM41B, TNPO3, TPRKB, TRMU, UBXN2A, WDR36, WDR45, YKT6, YPEL5, YWHAB, ZCRB1, ZIM3, ZNF138, ZNF207, ZNF227, ZNF254, ZNF622, ZNF875
Column: ADVS-11-2308496-s002.xls-mfuzz3-geneSymbol

Genes (168): AARSD1, ABI1, ACACA, ACVR1B, ANAPC10, APLP2, ARMC8, ATG5, ATP5MK, ATP9B, AURKA, BAIAP2, BCL2L11, BOD1, BPGM, BRD2, BRDT, CAMLG, CBY1, CCNB1, CCNB1IP1, CCZ1, CCZ1B, CD47, CDC123, CDC42, CDK11B, CENPL, CENPN, CENPS-CORT, CEP295, CEP350, CEP97, CHID1, CLDN12, CLK4, CNBP, CR2, CRELD2, CREM, CTSC, DAP3, DCP1A, DNAJC8, DUXA, EIF3L, EMC4, EPB41L2, EPC1, ETFA, FADS3, FAM161A, FANCL, FASTKD1, FDPS, FLOT1, FOXN2, GGCT, GRSF1, GTF3C5, HDAC9, HNRNPA2B1, IFT22, IFTAP, IL4, IMMP1L, IMMP2L, INSIG1, KHDC1, LCLAT1, LGMN, LRRFIP2, LTBP4, MAST4, MASTL, MCM6, MGRN1, MGST2, MGST3, MOK, MON2, MORF4L2, MRPS15, MTF2, MYBL1, MYL6, MYOF, NAE1, NLRP4, NME2, NOL4, NSMCE4A, NUMB, PARL, PCBP2, PCGF1, PDCD6, PDE8B, PHF20L1, PHF3, PIGF, PLEKHA5, PODXL, PPIL3, PPM1N, PRSS58, PSTK, PTPN2, RAB27A, RAB5IF, RASA4, RBM15, RBM34, RBPMS, RBX1, RNF38, RNF41, RNF7, RPE, RPL18, RPL18A, RPL22, RPLP1, RPS4Y1, RPS5, RRBP1, SAT1, SEC63, SEH1L, SENP5, SMARCC2, SMOX, SPAG6, SRP9, SRSF10, SRSF11, SRSF2, STPG1, SULF2, SYCP2L, SYNE2, TAF13, TMED5, TMEM11, TMEM14B, TMEM50A, TMPO, TPM3, TPTE, TPX2, TUBD1, UBE2V1, UBN2, UBQLN1, UPF3B, UPP1, UQCRB, UQCRH, VAPA, WFDC2, YAF2, YIF1B, ZDHHC3, ZMAT5, ZNF143, ZNF410, ZNF438, ZNF706
Column: ADVS-11-2308496-s002.xls-mfuzz4-geneSymbol

Genes (199): AARSD1, ABL2, ACOT9, ACTN1, ADPGK, AFTPH, ANAPC7, ANKMY2, AP4B1, APAF1, APPBP2, ARMC8, ARPC2, ATG4D, ATG5, ATG7, ATL2, ATP8B1, BACC1, BLOC1S6, BRD8, BRIX1, CAMK2G, CAPN7, CCDC148, CCDC150, CCDC90B, CCNE1, CCP110, CD55, CDC7, CDC73, CDK5, CDK5RAP3, CEP44, CINP, CKAP5, CNOT10, COQ10B, COQ3, CPNE9, CWF19L1, DAAM1, DAP3, DDX59, DFFA, DGUOK, DHX58, DNA2, DPAGT1, DPH3, DPP8, DRAM1, DUS4L, EIF2B3, EIF4E2, EIF4G2, EIPR1, ELAVL2, ELOC, EPSTI1, ERBIN, ETFA, FANCD2, FANCI, FBXO22, FBXO28, FERMT2, FLT3LG, FN1, FYB2, G2E3, GEMIN2, GIT2, GMPR2, GPS2, HEATR5B, HIF1A, HIKESHI, HNRNPUL2, HSD17B10, IDE, IDH3G, ILF2, IVNS1ABP, KIAA1191, KIN, KLHL20, KLHL7, LAPTM4A, LARP4, LCMT1, LEF1, LTAP1, MAP4K5, MASTL, MBTD1, MCM8, MED13, MED16, MED31, MEI1, MEMO1, MFF, MIMS1, MINDY3, MIS18BP1, MRPL22, MRPL9, MRPS18B, MRPS18C, MTMR12, MTRF1L, NAA20, NCAPG, NCAPG2, NDUFA8, NFYC, NIF3L1, NLRP4, NOD1, NTPCR, OMA1, PABPC1, PABPC1L, PABPN1L, PAK1, PCNT, PGM2, PHPT1, PNISR, POLK, POLR2H, PPIA, PPIL3, PPP1R13B, PPWD1, PRPS1, PSMA5, PTP4A2, PTS, PXK, QTRT2, RAB5IF, RAD1, RALGPS2, RBM39, RBM48, RBMS3, REPS1, RPL27, RPN2, RSPH10B2, SEC61A1, SENP5, SFI1, SFXN1, SIRT3, SKA3, SKIC8, SLC25A19, SLC30A5, SLC71A1, SNW1, STAM2, SYNGR2, TAF11, TBC1D9, TCP1, TDRD1, THAP1, TMA16, TMED4, TMED5, TMEM116, TMEM33, TMEM38B, TMEM69, TMEM87A, TMF1, TRAM1, TRAPPC8, UBE2C, UBL3, UBXN11, ULK4, UMPS, USP34, USP8, WAC, WAPL, XRN1, YES1, YIPF5, ZBTB24, ZFAND4, ZFAND5, ZMPSTE24, ZNF138
Column: ADVS-11-2308496-s002.xls-mfuzz5-GeneID

Genes (182): ABCB4, ADAD1, ADK, ADRM1, AK2, AKAP11, ALG8, ANAPC16, ANO10, AP3S1, ARK2N, ASCC1, ATF2, ATG12, ATOSA, ATP5MK, ATP6V0B, B4GALT4, BCL2L12, BCLAF1, BIRC5, BRD8, C5, CAPRIN2, CCAR1, CCNYL1, CDC20, CDC45, CDC6, CDK5RAP2, CDK7, CFAP96, CHCHD7, CHURC1, CIAO2A, CKLF, CLK1, CLTB, CMC2, CNBD2, CNNM2, COPS5, CSGALNACT2, DGUOK, DLGAP5, DNM1L, DOP1A, DPP8, EIF2A, EIF3M, EIF4A1, ELOC, ENAH, EPS15L1, EPSTI1, ERLEC1, EXOSC3, FAM177A1, FAM193A, FEZ2, FLAD1, FN1, FOXR1, FXR1, GFM2, GPR143, GTF2A2, GYG1, HIPK3, HM13, HMG20A, HMGXB4, HNRNPD, HSF2, IL23R, IMPA1, ISOC2, KRAS, LAMTOR3, LDHC, LTA4H, MAGOH, MEIOB, MELK, MFF, MINDY3, MPND, MRPL35, MRPL52, MRPS18C, MTMR14, MTX2, NABP1, NCOA1, NDUFAB1, NDUFB6, NELL1, NF2, NOP58, NPL, NSMCE4A, NUDT1, NUP58, OCIAD1, OPA1, OS9, PABPC4, PARL, PDCD10, PLA2G4C, POLB, POLQ, POLR1H, POLR2B, PON1, PRDM10, PRDX1, PRELID2, PRIMPOL, PSMB6, PSPC1, RAB11A, RAB5IF, RAD51C, RAP1B, RBBP8, RNF138, RNF14, RNF181, RPA1, RPL10, RPL17, RPL3, RPS16, RPS18, RPS2, RPS24, RPS25, RPS5, RUFY3, SAP30L, SECISBP2L, SERGEF, SLC13A4, SLC25A26, SLC3A1, SLC66A2, SMG7, SNRPB2, SNRPD3, SNRPE, SOX30, SPAG16, SRSF3, STK31, STON1-GTF2A1L, TAF5, TC2N, TDRD1, TECTA, TIMD4, TIMM8B, TMEM260, TMEM50B, TSFM, TUSC3, TXN2, TYW3, UBE2C, UBE2T, UBE2W, UBR1, UPF3A, USP37, USP45, WDR26, XPNPEP3, YPEL5, ZFYVE21, ZNF410, ZNHIT3, ZSWIM7
Column: ADVS-11-2308496-s002.xls-mfuzz6-geneSymbol

Genes (214): ABCB4, ACP1, ACTN1, ADIPOR2, ADSL, AMBP, ARHGEF7, ARIH1, ARMC10, ARPC2, ATF1, ATG13, ATG4D, ATG5, ATP5F1A, ATP6V0B, BOLA3, BRD8, BRDT, BRIX1, C6orf52, C6orf62, CACYBP, CALN1, CASP3, CCNA1, CCNE1, CCT2, CCZ1, CDC5L, CGGBP1, CKMT2, CLEC4C, CLK1, CLK4, CLPP, CLPX, CNIH4, COX16, CS, CSPP1, CYTH2, DAP3, DCAF12, DCP2, DDX10, DDX3X, DDX43, DDX5, DNAJC15, DNMT1, EFCAB14, EFTUD2, EIF3D, EIF3I, EIF4A3, EPB41L2, EXOSC2, F2, FAM114A2, FANCI, FLAD1, GET3, GNL3, GOSR2, GRSF1, GSK3B, HAUS8, HNRNPDL, HNRNPU, IFT22, IFTAP, IMP4, KCTD20, KIAA1191, KIF22, KIF23, KMT5A, KNL1, KPNA7, KRABD1, LBR, LGALS8, LMBR1, LMO3, LRPPRC, LRR1, MAGOH, MARK3, MCM7, MDM4, MED12L, MED6, MFAP1, MKRN1, MPZL1, MRPS22, MSH2, MTHFD1, MTMR14, MTMR3, MYNN, MYO9A, N4BP2L2, NAMPT, NASP, NDUFS2, NFYC, NLRP14, NOL9, NOP56, NOP58, NOPCHAP1, NPL, NSMCE4A, NUDT7, NUP58, OARD1, ORC5, PABPC1, PAFAH1B1, PAPOLA, PARP2, PCBP2, PDCD6, PFDN6, PHAX, PICALM, PITPNC1, PIWIL2, PLEKHB2, PLEKHM1, POLR3E, PPIF, PPIG, PPIH, PPP2R2A, PPP2R5E, PQBP1, PRDX5, PRKCI, PSMD11, PSMD12, PSME1, PTEN, PTP4A1, PTP4A2, RAB6A, RACGAP1, RAD51AP1, RALGAPB, RAMAC, RBM4, RBM8A, RBMS1, RER1, RNF125, RNF4, RPLP0, RPN2, RPS15A, RPS3, RPS3A, RPS6KA3, RPS9, RSPH10B2, SAP30BP, SASS6, SCYL1, SENP5, SERBP1, SIKE1, SKA2, SKA3, SLC71A2, SMG1, SNAPC1, SNAPC3, SNF8, SNRPA1, SNX16, SPINT2, SRRD, SRRT, STRBP, SUGT1, SYF2, THUMPD3, TIMM21, TMEM138, TMEM167A, TMEM179B, TMPO, TNIK, TRIP4, TRPM4, TSN, U2SURP, UBL7, UBXN8, UHMK1, USP16, UTP4, UTP6, UXT, VMP1, WAC, XPO1, YPEL5, ZBTB24, ZC3H14, ZMYND8, ZNF410, ZNHIT6
Column: ADVS-11-2308496-s002.xls-mfuzz7-geneSymbol

Genes (112): ADIPOR2, AGO3, ANAPC10, ARHGAP10, ARHGAP8, ATG13, AURKB, BZW2, CCAR1, CCDC12, CEBPZ, CENPU, CLDN12, CNBP, CSGALNACT2, CUL2, CXADR, DBR1, DCUN1D5, DLG1, DMAC2, DPP8, DRAM1, EDEM1, EIF2A, EIF2B3, EIF4B, FGFR1OP2, FIP1L1, FMR1NB, G2E3, GAPVD1, GLUL, GUF1, HAUS4, HMMR, INPP5F, KPNA7, LPCAT4, LYAR, MAJIN, MAP7, MAT2A, MAZ, MBP, MCL1, MED28, MFSD2A, MKNK1, MTDH, MTMR14, NANS, NARF, NASP, NEK2, NFAT5, NIP7, NKTR, NOL9, NUDT16L1, OCRL, PCNT, PHOSPHO2, PIGF, PITHD1, PLAA, PLEKHB2, POLDIP3, PPP1CA, PPP4R3B, PQBP1, PRDX5, RAD51, RBFOX2, RBIS, RCE1, RFC1, RNF214, RPS24, SBNO1, SCAMP1, SELENOW, SETX, SH3GLB1, SNF8, SNRPC, SRSF10, SSBP1, STYX, TATDN2, TFAM, TFDP1, THUMPD3, TIGAR, TMEM184C, TP53INP1, TPM3, TRMT6, TRNAU1AP, TSR1, UBR7, VCF1, VPS29, WDR45, WDR74, XPO1, YIPF1, YME1L1, YPEL5, ZMYM5, ZNG1A, ZRANB2
Column: ADVS-11-2308496-s002.xls-mfuzz8-geneSymbol

Genes (175): ALDH3A2, AP2S1, AP3S1, ARMC8, ATG12, ATP11C, ATP6V0B, ATPAF1, ATXN2, B3GALNT2, BAG6, BAZ1A, BOD1, BTG4, C2orf76, CACNA1D, CADPS2, CAMK2G, CAMLG, CAPN7, CCDC25, CCDC27, CCT4, CD59, CDK7, CEP78, CHAF1A, CMC2, CNOT7, COPE, CRPPA, CSNK1G3, CTBS, CTDSPL, CTSL, DGUOK, DMKN, DNAH10, DNAI7, DNAL1, DPM1, DYNC2I1, EIF3D, EIF3K, EIF4A2, EPB41, ESRP1, FASTK, FAU, FERMT2, GAB1, GABRR3, GATC, GRB7, H1-8, HAUS8, HENMT1, HHLA2, HIRIP3, HPS1, HRAS, HYLS1, IAH1, IFTAP, IL23R, ILF2, IMMP1L, INIP, IQUB, KATNA1, KIAA0586, KLK8, LCORL, LDHC, LLGL2, MALT1, MCMBP, MFF, MIA2, MIER3, MND1, MOB4, MPRIP, MRPL55, MRPS15, MSRA, MTCH2, MTERF3, MTF2, MTUS1, MYLIP, NAIP, NAP1L1, NCOA6, NDUFV2, NEK1, NFATC3, NLRP11, NLRP13, NLRP7, NLRP8, NLRP9, NOP16, NPM2, NR2C1, NSMCE4A, NUDT5, ORC5, OSBPL10, P4HA1, PABPN1L, PAICS, PBX1, PDCD6IP, PDCL2, PIGP, PLA2G4C, PMM1, POLR2J, PPHLN1, PPP1R35, PPP2R5C, PPP6C, PROM1, PSMD9, RBM4B, RBMS2, RBX1, REC114, RESF1, REXO2, RHOT1, RIOK1, RNF17, RNF7, RPL10A, RPS2, RPS21, RPS24, RPS3, SEH1L, SH2D4A, SLC25A33, SLC35B1, SLC6A5, SLC7A7, SMARCA2, SNU13, SNX16, SPIN1, SSR4, SSX2IP, SURF2, SUSD3, SVOPL, SYNRG, SYTL3, TAX1BP1, TENT2, THYN1, TIMD4, TOMM7, TPD52L2, TPT1, TRAPPC6B, TRNAU1AP, UBE2G1, UFC1, VPS26A, WDR26, WEE2, XPA, YPEL5, ZMYND8, ZP2
Column: ADVS-11-2308496-s002.xls-mfuzz9-GeneID

Genes (113): ALG13, ALKBH3, ANK3, ASCC1, ASPSCR1, ATF2, ATP5F1B, AURKA, BAZ1A, C1D, CALML4, CALU, CAMK2G, CCDC50, CCDC88A, CCT7, CLDND1, CNOT10, CRYZ, CSDE1, CSNK1D, DCT, DHDDS, DNAL1, DOP1A, DPH5, DRAM1, EIF6, EPSTI1, EXOSC9, EZH2, FBXO22, FMNL1, FXYD4, FYN, GCSH, GLS, GRINA, HDC, HECTD1, HIBCH, IGBP1, ISY1, ITGB3BP, KPNA1, KTN1, LRIF1, LRRC17, LUC7L, MARK1, MBNL3, METTL25B, MOSPD1, MRPL2, MRPS18C, NAA25, NDUFAF2, NEO1, NFATC3, NIPA2, NLRP11, NLRP4, NMU, NPTN, NQO1, NTMT1, NUDT22, PDHA1, PDK1, PIN4, PPP1R12A, PPP4C, RAB34, RAB3IP, RAC1, RAD51, RALGAPA1, RARS2, RBIS, RFESD, RIF1, RNF130, RNF170, RPP14, RPP40, RUFY2, S100A13, SFT2D2, SLC66A2, SLC6A8, SMARCA2, SMPDL3A, SPINK7, SREK1, SRSF7, STAU2, SYNE1, TAF1D, TMEM92, TOR1AIP1, TPK1, TPM1, TRNAU1AP, TSPAN6, UCHL5, USP54, VLDLR, VPS36, VPS52, ZDHHC17, ZFP62, ZFYVE19, ZNF140
Column: ADVS-11-2308496-s002.xls-mfuzz10-geneSymbol

Genes (198): AAAS, ABHD3, ABI1, ACTN1, ACVR2A, ADAM15, ADCY5, AFAP1, AKAP10, AKAP13, AKIP1, ALKBH2, ANKRD13A, AP3S1, ASPSCR1, ATP5MF, ATXN2, BCAP29, BCAS2, BCCIP, BECN1, BSCL2, BTF3L4, BTG3, C11orf58, C6orf52, CCNB1, CCNB1IP1, CD164, CENPE, CENPH, CENPK, CENPS-CORT, CHRNA5, CIART, CLPTM1L, CLTB, CNOT4, CNOT8, COMMD4, COMMD6, COPS3, COPS4, COX6B1, COX7A2, CRELD2, CUTC, CYRIB, DEPDC1B, DHPS, DNAJC15, DNAJC21, DUSP19, EEF1AKMT1, EEF1AKMT2, EEF1D, EIF1, EIF3M, ELOB, ELOC, ERGIC2, EXOSC1, FLVCR1, FYRD1, GGCT, GGNBP2, GOLGA5, GPBP1, GRTP1, GTF2A2, GTF2H1, HAGH, HIRIP3, HNRNPA1, HNRNPDL, HTRA2, ICMT, IDE, INO80C, INTS8, ISCU, ITGB1BP1, JTB, KDM5B, KIF23, KRR1, LARP4, LSM1, M1AP, MAD2L1, MAK, MASTL, METTL21A, MND1, MRPL43, MRPL47, MRPS15, MTMR3, MTX2, NABP2, NAP1L1, NDUFA12, NDUFAF5, NDUFB6, NGLY1, NID2, NOP58, OFD1, OIP5, OSTC, PABIR2, PALB2, PCBP2, PCNA, PDCL3, PKD1L3, PKM, PLRG1, PPP1R14D, PRC1, PRDX5, PRPF18, PSMA3, PSMA4, PSMA5, PSMB3, PSMG1, PTGES3, RAB6A, RABAC1, RACK1, RBIS, RBM39, RBPJ, RBX1, RHOT1, RPL12, RPL17, RPL27, RPL27A, RPL30, RPL5, RPL9, RPLP2, RPS13, RPS18, RPS2, RPSA, RRN3, RTRAF, SAR1A, SERF2, SERINC5, SF3A3, SKP2, SLC38A9, SLC66A2, SNRPG, SNX5, SPAG6, SRM, STAU1, STRAP, SUGT1, SUMO2, SVOPL, TECR, TERF1, TEX30, THADA, TIMD4, TIMM17A, TIPIN, TNIP2, TPM2, TPT1, TSPAN5, TVP23C-CDRT4, UAP1, UBE2C, UBE2G1, UBE2K, UNC93A, UPF3A, UPP1, USO1, VKORC1, VPS13B, VPS37A, VRK3, XRCC6, YTHDF1, YTHDF2, ZFAND6, ZMYM5, ZNF107, ZNF138, ZNF207
Column: ADVS-11-2308496-s002.xls-mfuzz11-geneSymbol

Genes (133): ACTN1, AK2, AMD1, ANKRD17, ANKRD36, AP3S1, ARMC8, ATG13, ATXN7, BACC1, BANF1, BLNK, C1QBP, CBX5, CD47, CDCA3, CDK7, CENPN, CEP63, CFAP119, CFAP299, COBLL1, COMMD9, COP1, CREB1, CRELD2, CRPPA, CYB5A, DCAF6, DCTN3, DNA2, DPY30, DZIP1, EIF1B, EIF4A2, EIF4E, ELOC, EPB41L4B, EXOSC1, FAM177A1, FANCM, FCHO1, FGGY, FIP1L1, GPATCH4, GSPT1, H1-8, HNRNPAB, IFT52, IP6K1, KCNC4, KCTD20, KHDRBS3, KIAA0319, KTN1, LCMT1, LGALS8, LRRFIP1, LSM14A, MAX, MBNL2, MCUB, MFF, MGST2, MOB1B, MPPE1, MRPL52, MTA3, MTHFD1, MYL6, NASP, NAV2, NLK, NSMCE1, NUP160, NVL, OAZ1, PCM1, PFDN5, PPP2R5C, PPP3CC, PRMT2, PRPSAP2, PRRC2C, PSMD11, PSMD6, PUM2, RAD51C, RAPH1, RC3H2, RCOR3, RIOK2, RPL39L, RPP30, RPS20, RPS5, RSRP1, RTN3, SAA1, SARNP, SIPA1L2, SKA2, SLC25A14, SLC44A3, SLK, SNRPA1, SPMIP2, SPPL2A, SREK1IP1, STAU1, STIL, SVOPL, TBC1D23, TMEM14B, TMEM70, TNPO3, TOR1AIP2, TPTE, TRA2B, TSTD1, TUFM, TXNDC17, U2AF1, UBFD1, UCHL5, UQCRQ, VRK2, WDR12, YBEY, YIPF4, ZBTB35, ZCCHC10, ZNF268
Column: ADVS-11-2308496-s002.xls-mfuzz12-geneSymbol

Genes (169): ACTR6, AFTPH, ALDOA, ANAPC11, ANK3, ANKRD13C, AOPEP, ARHGAP17, ARMC10, ARPC3, ASRGL1, ATP5PD, AURKA, B3GALNT1, BBS9, BCLAF3, BFAR, BLM, BLOC1S2, C1orf146, CCDC15, CDK7, CENPN, CFAP119, CFAP298, CNBD1, CPEB2, CPEB4, CPNE9, CREBBP, CSNK1A1, DAP3, DIMT1, DLG1, DLGAP5, DNAAF2, DNAH10, DNAJA3, DRC10, DTNBP1, EHBP1, EIF3L, EIF4A2, ELOC, FAM13B, FASTKD1, FOXR1, GET3, GOLGA4, GTF2H1, GUF1, HAP1, HAUS2, HIKESHI, HNRNPDL, IFT46, ITGA6, ITGB3BP, KNL1, LGMN, LIAS, LRRFIP2, LSM2, LTAP1, MALSU1, MAPK10, MCUR1, MFF, MICOS10, MID1, MISO1, MITD1, MKLN1, MLF1, MORF4L1, MRPL55, MRS2, MSL1, MTX3, MYO6, NAA35, NCOA1, NDUFA11, NDUFB5, NDUFS4, NFYC, NME1, NTRK3, NUP155, NUSAP1, PABPC1, PACRGL, PAPOLA, PCCA, PDCD10, PDCD6, PHYHD1, PICALM, PIP5K1B, PLEKHM2, PLK3, POP5, PPIL3, PSMA6, PSMB5, PSMB7, PTPMT1, PTPRG, RALY, RAP1GDS1, RBM39, RESF1, RNF212, RNF38, RNF7, RNF8, ROBO3, RPS11, RPS12, RSRC2, SARNP, SDCCAG8, SEC11A, SEMA4B, SINHCAF, SLC35D2, SLC38A8, SNX6, SORBS1, SORCS1, SRP54, ST7, SVOPL, SYCP2, TATDN1, TBC1D1, TBC1D31, TBC1D7, TCTN1, TEFM, TFB2M, THOC6, TIMMDC1, TMEM126A, TMEM126B, TMEM14B, TMEM39A, TMX2, TPM3, TRAPPC4, TRNAU1AP, TSC22D2, TSLIG1, TTC39C, TUBD1, UBE2C, UBE2I, UBOX5, UBXN8, UFD1, VDAC2, WDR47, WNK1, YAP1, ZAR1L, ZNF322, ZP2, ZUP1, ZYG11A
Column: ADVS-11-2308496-s002.xls-mfuzz13-geneSymbol

Genes (125): ACOT13, AKAP13, ALAS1, ALKBH8, ANAPC10, ANAPC11, ATP5MG, ATP6V1F, ATXN2L, AZIN1, BCL2L11, BNIP1, BRDT, C1orf52, C6orf52, CEP104, CEP63, CLCN3, CLMB, CLPS, CLTA, CNOT10, CPSF2, CYTH2, DBI, DGUOK, DNAJC19, DONSON, EHMT1, EIF4H, ELOC, EPB41L2, ESRP1, FAM133B, FAM76A, FBXO38, FEZ2, FKBP6, GAPVD1, GKAP1, GOLGA4, GPBP1, GSK3B, H1-8, HCFC1R1, HNRNPA1, HROB, ILRUN, ISCU, ITGAE, ITGB3BP, KIF23, KLC1, KLHL7, KTN1, LCOR, LMO7, LPCAT4, LRR1, LRRC49, LRRFIP2, MARK3, MAX, METTL1, MLF2, MRPL11, MRPL55, MTIF3, MTMR1, MTX1, MYO1B, NAALAD2, NDUFAF1, NDUFB5, NDUFV3, NETO2, NF1, NFATC3, NRG1, OFD1, OPA1, PARD3, PARP12, PBX3, PET100, PHOSPHO2, PICALM, PIGP, PLEKHA1, PLEKHM2, POM121, PPHLN1, PPIA, PPWD1, PRC1, PXMP4, RHOT1, RSRC2, RWDD1, SLC39A9, SLC3A1, SMC5, SRRM2, STAG2, STARD9, TAFA3, TCTN1, TDP1, TFDP1, TIMM17B, TIMM50, TM2D3, TPD52L2, TPM2, TRIM43B, U2AF1, UBE2D2, UBE2L3, USP15, VCF1, YPEL5, ZFYVE19, ZFYVE9, ZMYM2, ZNF195
Column: ADVS-11-2308496-s002.xls-mfuzz14-geneSymbol

Paper: PMC11005748
